Source: Rummagene, which extracts columns of genes from supplementary tables. Genes are given as human symbols even where the study used another organism, and not in the table's order.

Genes (20): AMIGO2 CDH15 CDH2 CNTN2 CNTN5 CNTNAP2 ENAH ENTPD6 GFRA3 HPGDS ILKAP ITGA11 OMG PLXDC1 SEZ6L2 SORCS2 TACSTD2 TAFA5 ULBP2 WASF3
Column: 41398_2026_4261_MOESM4_ESM.xlsx-Correlation_with_ASD_severity-Protein_name

Genes (1541): ABCA5 ABI3BP ACACA ACBD3 ACLY ACSL4 ACVR2B ADAM20 ADAMTS10 ADAMTS18 ADAMTS7 ADCY10 ADCY3 ADGRA3 ADI1 ADIPOR1 ADM ADRA2A ADRA2B ADRA2C AGO1 AGPAT4 AIF1L AIP AJUBA ALDH16A1 ALDOA ALDOC ALG10 ALG2 ALG8 ALKBH5 ALKBH8 AMBN AMIGO1 AMZ1 ANG ANGPTL2 ANGPTL4 ANKFY1 ANKHD1-EIF4EBP3 ANKRA2 ANKRD13D ANKRD49 ANKRD7 ANKS6 ANO6 ANPEP ANTXR1 ANTXR2 AOC2 AOC3 AP1S1 APC2 APCDD1 APLF APOE AQP4 ARC ARF1 ARF4 ARFGAP3 ARHGAP29 ARHGAP39 ARHGAP8 ARHGEF39 ARHGEF40 ARK2N ARL1 ARMCX3 ARPC4-TTLL3 ARRB1 ARRDC1 ARRDC2 ARRDC3 ARRDC4 ASAP2 ASF1B ASPM ASTN1 ATAD1 ATAD3C ATF3 ATF5 ATG101 ATG4A ATG4C ATOH8 ATP11A ATP1A2 ATP1A4 ATP1B1 ATP1B2 ATP5MG ATP6AP2 ATP6V1G2 ATP8A2 ATPSCKMT AUH AURKB AUTS2 AVEN AZIN1 B3GAT2 B3GNT2 B9D1 BACH2 BAG4 BAG5 BBC3 BCAN BCL2 BDH1 BDP1 BEND7 BET1 BEX5 BICC1 BID BIRC2 BIRC5 BLM BLVRB BLZF1 BNIP2 BNIP3L BOC BOLA2 BOP1 BPNT2 BRCA1 BRCA2 BRCC3 BRD2 BRF2 BRI3BP BRIP1 BTBD10 BTBD17 BTBD8 BTG1 BTLA BTN1A1 BUB1B BUD31 C19orf12 C1QTNF12 C1QTNF9B C1orf159 C1orf52 C21orf58 C2CD2 C3orf38 C4orf33 C4orf50 C6orf118 C6orf141 CAMK2N1 CAPN15 CARTPT CBLL1 CBS CBX2 CBX4 CCDC126 CCDC142 CCDC177 CCDC186 CCDC40 CCDC43 CCDC57 CCDC59 CCDC62 CCDC7 CCDC74B CCDC82 CCDC88C CCDC9 CCN3 CCNF CCNI CCNL1 CCNT1 CCNT2 CCP110 CCPG1 CD247 CD9 CDC25A CDC37L1 CDC40 CDC42EP1 CDC45 CDC50A CDCA3 CDCA4 CDH1 CDH4 CDK11A CDK2 CDK4 CDKL3 CDKL5 CDKN1A CDKN2AIP CEBPD CEBPZ CELF1 CELSR1 CELSR2 CENPI CENPK CENPN CENPO CENPP CENPVL3 CEP44 CEP70 CEP72 CEP78 CERK CFAP44 CFAP53 CFAP54 CFAP68 CHAF1A CHAF1B CHKA CHKB CHMP2A CHORDC1 CHPF CHTF18 CIART CIP2A CISH CKB CLCN7 CLIP3 CLIP4 CLK1 CLK3 CLPP CLSPN CLU CMPK1 CMTM1 CNBP CNDP1 CNGA3 CNGB1 CNR1 CNTN2 CNTN4 COA1 COG3 COL2A1 COL4A2 COL4A5 COL9A1 COLQ COMMD4 COPB2 COPS2 COQ10B COQ8B COX5B COXFA4L2 CPEB1 CPEB4 CPNE4 CPSF4 CPT1C CPXM1 CRAMP1 CRB2 CREB3 CREB3L2 CREBRF CRISPLD2 CRY1 CRY2 CRYAB CRYBG3 CSGALNACT2 CSNK2A1 CSNK2A3 CSPG4 CSRNP1 CSTPP1 CTBS CTDSP1 CTDSPL2 CTNS CTPS1 CTSA CTTN CUBN CUL1 CUX1 CUX2 CWC22 CWC25 CYBC1 CYBRD1 CYLD CYP27C1 CYREN CYTH2 CYYR1 DACH1 DACH2 DACT3 DAD1 DAZAP2 DBF4B DBNL DCAF4L1 DCBLD2 DCDC1 DCHS1 DCUN1D3 DCUN1D5 DDIT3 DDR2 DDX18 DDX25 DDX3Y DDX47 DDX60 DENND11 DENND1B DENND6B DEPDC1B DERPC DESI1 DGKE DHFR DHH DHRS2 DHRS3 DIABLO DIS3 DLG5 DLL1 DNAAF19 DNAAF9 DNAH14 DNAI1 DNAJA2 DNAJB1 DNAJB2 DNAJB4 DNAJB9 DNAJC25 DNAJC27 DNMT1 DOCK5 DOP1B DPP10 DRC8 DRD4 DSCC1 DTD2 DTL DTWD1 DTX4 DUOXA1 DUSP5 DUSP8 DUT DYNC2I2 DYNLRB1 DYNLT2 E2F1 E2F2 E2F7 E2F8 EAPP EBP ECHS1 ECI1 EDA2R EDF1 EFCAB7 EFEMP1 EFHD2 EFNA4 EFNB2 EFR3A EFR3B EFS EHD2 EHMT1 EIF1 EIF1B EIF2A EIF2AK3 EIF2B1 EIF2B2 EIF2S1 EIF4A2 EIF4B EIF4EBP2 ELF4 ELOA ELOF1 ELOVL5 EMC7 EME1 EME2 EML2 ENC1 ENKD1 ENKUR ENO2 ENPP1 ENPP4 ENY2 EPB41 EPHB4 EPHX1 EPM2AIP1 EPS8 ERBB2 ERCC2 ERCC3 ERCC5 ERFL ERP44 ERV3-1 ESCO1 ESCO2 ESPL1 ESR2 ESYT1 ETV6 EVA1C EXO1 EXOC1 EXOC7 EXOC8 EXOSC10 EXPH5 F11R FAAP100 FAAP20 FAM199X FANCA FANCC FANCD2 FANCI FASTK FAU FBF1 FBLN2 FBXL3 FBXL7 FBXO7 FBXO8 FEM1B FEM1C FEN1 FEZF1 FGFR2 FGFR3 FHAD1 FHIP1A FHIP2B FITM1 FJX1 FKRP FLAD1 FLYWCH2 FMN1 FNDC10 FNDC5 FOS FOSB FOSL1 FOSL2 FOXJ1 FOXJ3 FOXM1 FOXN4 FOXO3 FOXP2 FOXP4 FOXRED2 FRMD4A FSAF1 FTH1 FTL FUS FXYD1 FZD1 FZD2 FZD8 G0S2 GABARAPL2 GABRA4 GABRQ GADD45A GADD45B GAL3ST1 GALNS GALNT13 GALNT16 GALNT4 GAREM2 GAS1 GATAD2B GATD1 GDF11 GDF15 GEM GEMIN4 GEN1 GHITM GIN1 GINS1 GINS2 GINS3 GINS4 GLI2 GLI3 GLP1R GLRA3 GM2A GMPPB GMPS GOLGA2 GOLGA4 GOLGA5 GOLGA8B GOLPH3L GOLT1B GOSR2 GPC1 GPCPD1 GPM6A GPNMB GPR26 GPR3 GPR85 GPRC5A GPRC5C GPX3 GRB10 GRHL1 GRIK1 GRIP1 GRK6 GRPEL2 GSTM3 GSTM5 GTF2IRD2 GTF2IRD2B GTSE1 GUCA1B GUK1 GYG2 GYS1 H1-0 H1-5 H2AC11 H2AC12 H2AC13 H2AC16 H2AC17 H2AC21 H2AC4 H2AJ H2AX H2BC10 H2BC12 H2BC13 H2BC14 H2BC17 H2BC26 H2BC9 H3-3B H3-7 H3C1 H3C10 H3C11 H3C12 H3C13 H3C14 H3C15 H3C2 H3C6 H3C7 H3C8 H4C1 H4C11 H4C13 H4C14 H4C2 H4C8 H4C9 H6PD HABP4 HAP1 HBA1 HBA2 HBP1 HCFC2 HDAC7 HECW2 HELLS HEPACAM HERC2 HERC5 HES5 HES6 HEXIM1 HEY2 HIP1 HIPK2 HIPK3 HIVEP2 HLF HMBS HMCN1 HMG20B HMGA2 HMGCLL1 HMGN2 HMOX1 HNRNPAB HNRNPC HOOK1 HPS1 HPS5 HSD17B14 HSF2 HSP90AA1 HSPA1A HSPA1B HSPA2 HSPA6 HSPA9 HSPB1 HTRA1 HUNK HYCC2 HYDIN IBA57 ICAM5 ICMT ID4 IDS IER3 IFFO2 IFITM10 IFNGR1 IFT122 IFT140 IFT20 IGDCC3 IGF2BP1 IGF2BP2 IGF2R IGFBP4 IGFBP7 IGIP IGSF8 IGSF9 IKZF5 IMPA2 ING1 INPP5E INPPL1 INSIG1 IPO8 IQCE IQGAP3 IQUB IRS1 ISCU ISG20 ITGA2 ITPA ITPRID2 IVD JADE2 JAM3 JMJD6 JMJD8 JMY JPH1 JPT2 JRKL JUNB JUND KALRN KAT7 KCNA4 KCNAB3 KCNC4 KCNH7 KCNJ9 KCNK6 KCTD15 KCTD17 KCTD2 KHDC4 KIAA0930 KIAA1217 KIF13A KIF15 KIF18B KIF24 KIF4A KIFC1 KIRREL1 KLF10 KLF11 KLF15 KLF9 KLHL11 KLHL24 KLHL28 KLHL29 KLHL35 KLRD1 KNTC1 KRR1 L3MBTL3 LAMA1 LAMP2 LCA5 LDLRAD4 LEPR LFNG LGALS1 LHFPL2 LIMD2 LLGL1 LMAN1 LMBRD1 LMNB1 LMNB2 LOC128125822 LPCAT4 LRATD2 LRFN4 LRIT3 LRP2BP LRP8 LRRC3B LRRC45 LRRC55 LRRFIP1 LRRIQ1 LRRN1 LRRTM2 LSM3 LSMEM1 LSS LTB4R LTB4R2 LVRN LY6G6C LYNX1 LYSMD3 LZTS2 LZTS3 MACROH2A2 MAFF MAFG MAGEF1 MAGEH1 MALSU1 MANBA MAP10 MAP1LC3B MAP2K6 MAP3K2 MAPK13 MAPK15 MAPKAPK5 MARCHF1 MARVELD1 MBD6 MBNL2 MBNL3 MBOAT1 MBTD1 MCM10 MCM2 MCM3 MCM4 MCM5 MCM7 MCM8 MCRS1 MDH1B MED10 MED18 MED31 MED6 MEF2D MELK MEP1B METTL14 MFAP2 MGLL MID1 MIGA1 MINDY2 MISP3 MKI67 MKRN1 MLLT6 MMACHC MMP3 MMUT MOAP1 MOB1B MORC3 MORF4L2 MOV10 MPHOSPH10 MPZ MREG MRPL18 MRPL50 MRPS30 MSANTD2 MSANTD4 MSI1 MSMO1 MSRB3 MT3 MTA2 MTG1 MTHFD1 MUC12 MUC3A MXD1 MXRA5 MYADM MYBBP1A MYBL2 MYD88 MYNN MZF1 NAA16 NAA25 NAA40 NADK NADK2 NAF1 NALF2 NAMPT NAPG NASP NAV1 NAXE NBEAL2 NCAPG NCAPG2 NCAPH NCAPH2 NCKAP1L NCOA5 NDEL1 NDRG1 NDST1 NDST3 NDUFB4 NECAB1 NEMP2 NES NEU1 NEU3 NFE2L1 NFE2L3 NGDN NGFR NHSL1 NIPSNAP3B NKAIN3 NKAP NOTCH3 NPAS4 NPB NPEPL1 NPNT NPPC NPR3 NR2E1 NR4A1 NRP1 NRSN1 NSMCE4A NT5DC2 NUDCD2 NUDT16 NUDT21 NUFIP2 NUP188 NUP210 NUP58 NXN NXNL2 NXPE3 NXPH3 NYNRIN OBI1 OBSL1 ODAD1 OGA OIP5 OR7D2 ORAI1 ORC1 OSBP OSBPL10 OSER1 OST4 OTUD1 OTUD3 OTUD5 P2RX3 P4HA2 PABIR1 PABPC1L PACS2 PADI2 PAIP2B PALMD PANK1 PAX1 PCDH20 PCK1 PCLAF PCLO PCNA PCSK1 PCYOX1 PDCD11 PDE3B PDGFA PDGFRB PDHX PEA15 PEPD PER1 PEX12 PFAS PFDN5 PGLS PHC2 PHC3 PHF19 PHF23 PHF3 PHGDH PHLDA2 PHTF1 PIBF1 PIEZO2 PIF1 PIGA PIGQ PIK3IP1 PIM1 PIMREG PITHD1 PITPNM2 PIWIL2 PJA2 PKMYT1 PKN3 PLA2G4C PLAGL1 PLAGL2 PLCD4 PLCE1 PLCH1 PLEKHA7 PLEKHF2 PLEKHG1 PLEKHG4B PLEKHH1 PLLP PLSCR1 PLXNA1 PLXNA3 PLXNA4 PLXNB1 PMFBP1 PMP2 PMP22 PNPLA8 PNRC1 POLA2 POLE POLE3 POLR1A POLR1F POLR2A POLR2C POLR2D POLR3D POMGNT1 POMGNT2 PPDPF PPIG PPIL4 PPM1A PPM1E PPP1R15A PPP1R15B PPP1R17 PPP1R18 PPP1R2 PPP2R2A PPP2R5A PPP3CA PPP3R1 PPP4C PPP4R2 PPP6R2 PRDX2 PREP PREPL PRICKLE1 PRIM1 PRIM2 PRKAB2 PRKCE PRKDC PROSER3 PRPF3 PRPF38A PRRC2A PRRT4 PSAP PSAT1 PSMC6 PSMD10 PSRC1 PTCHD1 PTGDR2 PTGDS PTN PTP4A1 PTPA PTPRO PURA PURB PURG PUS7 PWP2 PXDN PXMP2 RAB21 RAB30 RAB33B RAB36 RAB3A RAB43 RAB5A RABL6 RAD51 RAD54L RAD9A RALGAPA2 RASAL1 RASD1 RASGEF1C RASGRF1 RAVER1 RBM11 RBM18 RBM33 RBM7 RC3H1 RCC1 RCC2 RDH10 RDH11 REC8 RECQL4 REEP4 REL RFC2 RFC5 RFX2 RGPD5 RGPD6 RGPD8 RHEB RHOT2 RHPN1 RIGI RILPL1 RIN2 RINT1 RLIM RMI2 RND1 RNF103 RNF113A RNF123 RNF13 RNF139 RNF175 RNF19A RNF229 RNF6 RNMT RNPEPL1 RO60 RORA RPF2 RPL22 RPL26 RPL27A RPS16 RPS19BP1 RPTOR RRBP1 RRH RRM2 RRM2B RRP1B RSL1D1 RSL24D1 RSPO1 RTKN2 RTL8B RTN4 RUVBL1 RWDD1 RYBP RYR1 SAFB2 SALL1 SAMD14 SAMD5 SAMD8 SAPCD2 SAR1B SARAF SARM1 SAT1 SBDS SC5D SCD SCG2 SCN11A SCRIB SCUBE3 SDE2 SDHAF4 SEC61G SEC62 SELENOI SELENOM SELENON SELPLG SEMA4C SEMA6A SEMA6C SEPHS1 SEPTIN7 SERINC1 SERINC5 SERPINA3 SERPINH1 SESN1 SETD3 SF3B6 SFI1 SFPQ SFRP2 SFRP4 SFXN2 SGCD SGMS2 SGSM2 SH3GLB2 SHB SHISA7 SHROOM3 SIAH2 SIGMAR1 SIL1 SIM1 SIX5 SKA1 SKIDA1 SKP2 SLC16A3 SLC19A1 SLC22A15 SLC22A23 SLC25A44 SLC26A4 SLC29A2 SLC2A3 SLC2A6 SLC30A1 SLC37A1 SLC38A1 SLC38A10 SLC38A7 SLC3A2 SLC4A2 SLC4A7 SLC4A8 SLC6A9 SLC7A8 SLIT2 SLITRK4 SLU7 SLX1B SMARCA2 SMARCC1 SMN1 SMNDC1 SMO SMUG1 SNAI1 SNAPC4 SNCAIP SNIP1 SNU13 SNX18 SNX3 SNX33 SORBS2 SORT1 SPA17 SPAG5 SPC24 SPHK2 SPINT2 SPMIP8 SPOUT1 SPPL2B SPRY2 SPRYD4 SPRYD7 SPSB1 SPSB4 SPTY2D1 SQLE SRFBP1 SRGAP3 SRP54 SRPRA SRRM5 SRSF2 SRSF7 SSBP1 ST6GAL1 ST8SIA1 ST8SIA6 STK24 STK25 STK36 STMN4 STOX1 STRAP STS STT3A STX3 SUB1 SUCLG1 SUCO SV2C SVIL SWT1 SYDE1 SYF2 SYT11 SYTL4 TACC3 TAF12 TAF13 TAF1D TAF6L TAF7 TAFAZZIN TANGO6 TAX1BP1 TAX1BP3 TBC1D10A TBC1D15 TBC1D16 TBC1D2B TBCD TBCK TBL3 TC2N TCEA3 TCEAL1 TCEAL3 TCEAL5 TCEAL7 TCEAL9 TCF7 TCF7L1 TCP1 TEAD2 TECPR1 TECPR2 TEDC1 TEKT2 TELO2 TENM3 TENM4 TERF2IP TEX14 TFAP2E TFDP1 TFDP2 TFE3 TFEB TFPI TFPI2 TFRC TGFB1 TGIF2 TGOLN2 THAP3 THEM4 THOC3 THOC6 THRA THSD4 THTPA THUMPD1 TICAM2 TICRR TIMELESS TIMP2 TIMP3 TINCR TIPRL TK1 TLE2 TLN2 TM7SF2 TMCO1 TMED3 TMED7 TMED7-TICAM2 TMEM117 TMEM130 TMEM167B TMEM183A TMEM192 TMEM256 TMEM263 TMEM269 TMEM59 TMEM81 TMEM87A TMEM87B TMEM94 TMEM98 TMF1 TMSB15B TMT1A TMTC4 TNFAIP2 TNFSF9 TNNI3 TNR TNS3 TNXB TOB1 TONSL TOP3A TOP3B TP53INP1 TPBG TPPP TRABD TRAF6 TRAPPC12 TRAPPC2B TRAPPC5 TRDMT1 TRHDE TRIM23 TRIM45 TRIM52 TRIP13 TRMT112 TRNP1 TRPC6 TRPM3 TRPM4 TSC2 TSC22D2 TSLIG2 TSNAXIP1 TSPAN11 TSPYL2 TTC12 TTC14 TTC28 TTC32 TTF2 TUBA4A TUBB6 TUFT1 TUT1 TXLNA TXNIP TXNL1 TYMS UBC UBE2D3 UBTF UBXN11 UHMK1 UHRF1 ULK1 UNC119 UNC5C UPK3BL2 UQCC4 UQCRB USH1G USHBP1 USP36 USP53 USPL1 UTP20 UTP23 VAMP2 VAPA VASH1 VASP VAV3 VCAN VCPIP1 VMP1 VSTM2B VSTM2L WDR20 WDR45B WDR62 WDR74 WDR76 WDR77 WDR90 WHAMM WSCD2 WWP2 XIAP XNDC1N XPO5 XRCC2 XRCC3 XTBD1 XXYLT1 XYLB XYLT1 YAP1 YIPF2 YOD1 YPEL2 YPEL3 YPEL4 YPEL5 YTHDC1 YWHAH ZBED11 ZBTB10 ZBTB11 ZBTB12 ZBTB37 ZBTB40 ZBTB41 ZBTB43 ZBTB49 ZBTB6 ZBTB8B ZC3H12B ZC3H15 ZCCHC7 ZDBF2 ZDHHC13 ZFAND2A ZFP36 ZFPL1 ZHX1 ZMAT3 ZNF14 ZNF184 ZNF214 ZNF219 ZNF24 ZNF263 ZNF267 ZNF304 ZNF326 ZNF329 ZNF350 ZNF425 ZNF44 ZNF462 ZNF48 ZNF483 ZNF524 ZNF540 ZNF550 ZNF594 ZNF597 ZNF618 ZNF622 ZNF678 ZNF69 ZNF699 ZNF703 ZNF709 ZNF76 ZNF763 ZNF775 ZNF805 ZNF827 ZNF830 ZNF878 ZNF91 ZPR1 ZRANB1 ZRSR2 ZSCAN1 ZSWIM5 ZUP1 ZWINT
Column: 41398_2026_4261_MOESM6_ESM.xlsx-CTRL_W8_vs_W4-Gene_name

Genes (1541): ABCA5 ABI3BP ACACA ACBD3 ACLY ACSL4 ACVR2B ADAM20 ADAMTS10 ADAMTS18 ADAMTS7 ADCY10 ADCY3 ADGRA3 ADI1 ADIPOR1 ADM ADRA2A ADRA2B ADRA2C AGO1 AGPAT4 AIF1L AIP AJUBA ALDH16A1 ALDOA ALDOC ALG10 ALG2 ALG8 ALKBH5 ALKBH8 AMBN AMIGO1 AMZ1 ANG ANGPTL2 ANGPTL4 ANKFY1 ANKHD1-EIF4EBP3 ANKRA2 ANKRD13D ANKRD49 ANKRD7 ANKS6 ANO6 ANPEP ANTXR1 ANTXR2 AOC2 AOC3 AP1S1 APC2 APCDD1 APLF APOE AQP4 ARC ARF1 ARF4 ARFGAP3 ARHGAP29 ARHGAP39 ARHGAP8 ARHGEF39 ARHGEF40 ARK2N ARL1 ARMCX3 ARPC4-TTLL3 ARRB1 ARRDC1 ARRDC2 ARRDC3 ARRDC4 ASAP2 ASF1B ASPM ASTN1 ATAD1 ATAD3C ATF3 ATF5 ATG101 ATG4A ATG4C ATOH8 ATP11A ATP1A2 ATP1A4 ATP1B1 ATP1B2 ATP5MG ATP6AP2 ATP6V1G2 ATP8A2 ATPSCKMT AUH AURKB AUTS2 AVEN AZIN1 B3GAT2 B3GNT2 B9D1 BACH2 BAG4 BAG5 BBC3 BCAN BCL2 BDH1 BDP1 BEND7 BET1 BEX5 BICC1 BID BIRC2 BIRC5 BLM BLVRB BLZF1 BNIP2 BNIP3L BOC BOLA2 BOP1 BPNT2 BRCA1 BRCA2 BRCC3 BRD2 BRF2 BRI3BP BRIP1 BTBD10 BTBD17 BTBD8 BTG1 BTLA BTN1A1 BUB1B BUD31 C19orf12 C1QTNF12 C1QTNF9B C1orf159 C1orf52 C21orf58 C2CD2 C3orf38 C4orf33 C4orf50 C6orf118 C6orf141 CAMK2N1 CAPN15 CARTPT CBLL1 CBS CBX2 CBX4 CCDC126 CCDC142 CCDC177 CCDC186 CCDC40 CCDC43 CCDC57 CCDC59 CCDC62 CCDC7 CCDC74B CCDC82 CCDC88C CCDC9 CCN3 CCNF CCNI CCNL1 CCNT1 CCNT2 CCP110 CCPG1 CD247 CD9 CDC25A CDC37L1 CDC40 CDC42EP1 CDC45 CDC50A CDCA3 CDCA4 CDH1 CDH4 CDK11A CDK2 CDK4 CDKL3 CDKL5 CDKN1A CDKN2AIP CEBPD CEBPZ CELF1 CELSR1 CELSR2 CENPI CENPK CENPN CENPO CENPP CENPVL3 CEP44 CEP70 CEP72 CEP78 CERK CFAP44 CFAP53 CFAP54 CFAP68 CHAF1A CHAF1B CHKA CHKB CHMP2A CHORDC1 CHPF CHTF18 CIART CIP2A CIRSR CISH CKB CLCN7 CLIP3 CLIP4 CLK1 CLK3 CLPP CLSPN CLU CMPK1 CMTM1 CNBP CNDP1 CNGA3 CNGB1 CNR1 CNTN2 CNTN4 COA1 COG3 COL2A1 COL4A2 COL4A5 COL9A1 COLQ COMMD4 COPB2 COPS2 COQ10B COQ8B COX5B COXFA4L2 CPEB1 CPEB4 CPNE4 CPSF4 CPT1C CPXM1 CRAMP1 CRB2 CREB3 CREB3L2 CREBRF CRISPLD2 CRY1 CRY2 CRYAB CRYBG3 CSGALNACT2 CSNK2A1 CSNK2A3 CSPG4 CSRNP1 CSTPP1 CTBS CTDSP1 CTDSPL2 CTNS CTPS1 CTSA CTTN CUBN CUL1 CUX1 CUX2 CWC22 CWC25 CYBC1 CYBRD1 CYLD CYP27C1 CYREN CYTH2 CYYR1 DACH1 DACH2 DACT3 DAD1 DAZAP2 DBF4B DBNL DCAF4L1 DCBLD2 DCDC1 DCHS1 DCUN1D3 DCUN1D5 DDIT3 DDR2 DDX18 DDX25 DDX3Y DDX47 DDX60 DENND11 DENND1B DENND6B DEPDC1B DERPC DESI1 DGKE DHFR DHH DHRS2 DHRS3 DIABLO DIS3 DLG5 DLL1 DNAAF19 DNAAF9 DNAH14 DNAI1 DNAJA2 DNAJB1 DNAJB2 DNAJB4 DNAJB9 DNAJC25 DNAJC27 DNMT1 DOCK5 DOP1B DPP10 DRC8 DRD4 DSCC1 DTD2 DTL DTWD1 DTX4 DUOXA1 DUSP5 DUSP8 DUT DYNC2I2 DYNLRB1 DYNLT2 E2F1 E2F2 E2F7 E2F8 EAPP EBP ECHS1 ECI1 EDA2R EDF1 EFCAB7 EFEMP1 EFHD2 EFNA4 EFNB2 EFR3A EFR3B EFS EHD2 EHMT1 EIF1 EIF1B EIF2A EIF2AK3 EIF2B1 EIF2B2 EIF2S1 EIF4A2 EIF4B EIF4EBP2 ELF4 ELOA ELOF1 ELOVL5 EMC7 EME1 EME2 EML2 ENC1 ENKD1 ENKUR ENO2 ENPP1 ENPP4 ENY2 EPB41 EPHB4 EPHX1 EPM2AIP1 EPS8 ERBB2 ERCC2 ERCC3 ERCC5 ERFL ERP44 ERV3-1 ESCO1 ESCO2 ESPL1 ESR2 ESYT1 ETV6 EVA1C EXO1 EXOC1 EXOC7 EXOC8 EXOSC10 EXPH5 F11R FAAP100 FAAP20 FAM199X FANCA FANCC FANCD2 FANCI FASTK FAU FBF1 FBLN2 FBXL3 FBXL7 FBXO7 FBXO8 FEM1B FEM1C FEN1 FEZF1 FGFR2 FGFR3 FHAD1 FHIP1A FHIP2B FITM1 FJX1 FKRP FLAD1 FLYWCH2 FMN1 FNDC10 FNDC5 FOS FOSB FOSL1 FOSL2 FOXJ1 FOXJ3 FOXM1 FOXN4 FOXO3 FOXP2 FOXP4 FOXRED2 FRMD4A FSAF1 FTH1 FTL FUS FXYD1 FZD1 FZD2 FZD8 G0S2 GABARAPL2 GABRA4 GABRQ GADD45A GADD45B GAL3ST1 GALNS GALNT13 GALNT16 GALNT4 GAREM2 GAS1 GATAD2B GATD1 GDF11 GDF15 GEM GEMIN4 GEN1 GHITM GIN1 GINS1 GINS2 GINS3 GINS4 GLI2 GLI3 GLP1R GLRA3 GM2A GMPPB GMPS GOLGA2 GOLGA4 GOLGA5 GOLGA8B GOLPH3L GOLT1B GOSR2 GPC1 GPCPD1 GPM6A GPNMB GPR26 GPR3 GPR85 GPRC5A GPRC5C GPX3 GRB10 GRHL1 GRIK1 GRIP1 GRK6 GRPEL2 GSTM3 GSTM5 GTF2IRD2 GTF2IRD2B GTSE1 GUCA1B GUK1 GYG2 GYS1 H1-0 H1-5 H2AC11 H2AC12 H2AC13 H2AC16 H2AC17 H2AC21 H2AC4 H2AJ H2AX H2BC10 H2BC12 H2BC13 H2BC14 H2BC17 H2BC26 H2BC9 H3-3B H3-7 H3C1 H3C10 H3C11 H3C12 H3C13 H3C14 H3C15 H3C2 H3C6 H3C7 H3C8 H4C1 H4C11 H4C13 H4C14 H4C2 H4C8 H4C9 H6PD HABP4 HAP1 HBA1 HBA2 HBP1 HCFC2 HDAC7 HECW2 HELLS HEPACAM HERC2 HERC5 HES5 HES6 HEXIM1 HEY2 HIP1 HIPK2 HIPK3 HIVEP2 HLF HMBS HMCN1 HMG20B HMGA2 HMGCLL1 HMGN2 HMOX1 HNRNPAB HNRNPC HOOK1 HPS1 HPS5 HSD17B14 HSF2 HSP90AA1 HSPA1A HSPA1B HSPA2 HSPA6 HSPA9 HSPB1 HTRA1 HUNK HYCC2 HYDIN IBA57 ICAM5 ICMT ID4 IDS IER3 IFFO2 IFITM10 IFNGR1 IFT122 IFT140 IFT20 IGDCC3 IGF2BP1 IGF2BP2 IGF2R IGFBP4 IGFBP7 IGIP IGSF8 IGSF9 IKZF5 IMPA2 ING1 INPP5E INPPL1 INSIG1 IPO8 IQCE IQGAP3 IQUB IRS1 ISCU ISG20 ITGA2 ITPA ITPRID2 IVD JADE2 JAM3 JMJD6 JMJD8 JMY JPH1 JPT2 JRKL JUNB JUND KALRN KAT7 KCNA4 KCNAB3 KCNC4 KCNH7 KCNJ9 KCNK6 KCTD15 KCTD17 KCTD2 KHDC4 KIAA0930 KIAA1217 KIF13A KIF15 KIF18B KIF24 KIF4A KIFC1 KIRREL1 KLF10 KLF11 KLF15 KLF9 KLHL11 KLHL24 KLHL28 KLHL29 KLHL35 KLRD1 KNTC1 KRR1 L3MBTL3 LAMA1 LAMP2 LCA5 LDLRAD4 LEPR LFNG LGALS1 LHFPL2 LIMD2 LLGL1 LMAN1 LMBRD1 LMNB1 LMNB2 LOC128125822 LPCAT4 LRATD2 LRFN4 LRIT3 LRP2BP LRP8 LRRC3B LRRC45 LRRC55 LRRFIP1 LRRIQ1 LRRN1 LRRTM2 LSM3 LSMEM1 LSS LTB4R LTB4R2 LVRN LY6G6C LYNX1 LYSMD3 LZTS2 LZTS3 MACROH2A2 MAFF MAFG MAGEF1 MAGEH1 MALSU1 MANBA MAP10 MAP1LC3B MAP2K6 MAP3K2 MAPK13 MAPK15 MAPKAPK5 MARCHF1 MARVELD1 MBD6 MBNL2 MBNL3 MBOAT1 MBTD1 MCM10 MCM2 MCM3 MCM4 MCM5 MCM7 MCM8 MCRS1 MDH1B MED10 MED18 MED31 MED6 MEF2D MELK MEP1B METTL14 MFAP2 MGLL MID1 MIGA1 MINDY2 MISP3 MKI67 MKRN1 MLLT6 MMACHC MMP3 MMUT MOAP1 MOB1B MORC3 MORF4L2 MOV10 MPHOSPH10 MPZ MREG MRPL18 MRPL50 MRPS30 MSANTD2 MSANTD4 MSI1 MSMO1 MSRB3 MT3 MTA2 MTG1 MTHFD1 MUC12 MUC3A MXD1 MXRA5 MYADM MYBBP1A MYBL2 MYD88 MYNN MZF1 NAA16 NAA25 NAA40 NADK NADK2 NAF1 NALF2 NAMPT NAPG NASP NAV1 NAXE NBEAL2 NCAPG NCAPG2 NCAPH NCAPH2 NCKAP1L NCOA5 NDEL1 NDRG1 NDST1 NDST3 NDUFB4 NECAB1 NEMP2 NES NEU1 NEU3 NFE2L1 NFE2L3 NGDN NGFR NHSL1 NIPSNAP3B NKAIN3 NKAP NOTCH3 NPAS4 NPB NPNT NPPC NPR3 NR2E1 NR4A1 NRP1 NRSN1 NSMCE4A NT5DC2 NUDCD2 NUDT16 NUDT21 NUFIP2 NUP188 NUP210 NUP58 NXN NXNL2 NXPE3 NXPH3 NYNRIN OBI1 OBSL1 ODAD1 OGA OIP5 OR7D2 ORAI1 ORC1 OSBP OSBPL10 OSER1 OST4 OTUD1 OTUD3 OTUD5 P2RX3 P4HA2 PABIR1 PABPC1L PACS2 PADI2 PAIP2B PALMD PANK1 PAX1 PCDH20 PCK1 PCLAF PCLO PCNA PCSK1 PCYOX1 PDCD11 PDE3B PDGFA PDGFRB PDHX PEA15 PEPD PER1 PEX12 PFAS PFDN5 PGLS PHC2 PHC3 PHF19 PHF23 PHF3 PHGDH PHLDA2 PHTF1 PIBF1 PIEZO2 PIF1 PIGA PIGQ PIK3IP1 PIM1 PIMREG PITHD1 PITPNM2 PIWIL2 PJA2 PKMYT1 PKN3 PLA2G4C PLAGL1 PLAGL2 PLCD4 PLCE1 PLCH1 PLEKHA7 PLEKHF2 PLEKHG1 PLEKHG4B PLEKHH1 PLLP PLSCR1 PLXNA1 PLXNA3 PLXNA4 PLXNB1 PMFBP1 PMP2 PMP22 PNPLA8 PNRC1 POLA2 POLE POLE3 POLR1A POLR1F POLR2A POLR2C POLR2D POLR3D POMGNT1 POMGNT2 PPDPF PPIG PPIL4 PPM1A PPM1E PPP1R15A PPP1R15B PPP1R17 PPP1R18 PPP1R2 PPP2R2A PPP2R5A PPP3CA PPP3R1 PPP4C PPP4R2 PPP6R2 PRDX2 PREP PREPL PRICKLE1 PRIM1 PRIM2 PRKAB2 PRKCE PRKDC PROSER3 PRPF3 PRPF38A PRRC2A PRRT4 PSAP PSAT1 PSMC6 PSMD10 PSRC1 PTCHD1 PTGDR2 PTGDS PTN PTP4A1 PTPA PTPRO PURA PURB PURG PUS7 PWP2 PXDN PXMP2 RAB21 RAB30 RAB33B RAB36 RAB3A RAB43 RAB5A RABL6 RAD51 RAD54L RAD9A RALGAPA2 RASAL1 RASD1 RASGEF1C RASGRF1 RAVER1 RBM11 RBM18 RBM33 RBM7 RC3H1 RCC1 RCC2 RDH10 RDH11 REC8 RECQL4 REEP4 REL RFC2 RFC5 RFX2 RGPD5 RGPD6 RGPD8 RHEB RHOT2 RHPN1 RIGI RILPL1 RIN2 RINT1 RLIM RMI2 RND1 RNF103 RNF113A RNF123 RNF13 RNF139 RNF175 RNF19A RNF229 RNF6 RNMT RNPEPL1 RO60 RORA RPF2 RPL22 RPL26 RPL27A RPS16 RPS19BP1 RPTOR RRBP1 RRH RRM2 RRM2B RRP1B RSL1D1 RSL24D1 RSPO1 RTKN2 RTL8B RTN4 RUVBL1 RWDD1 RYBP RYR1 SAFB2 SALL1 SAMD14 SAMD5 SAMD8 SAPCD2 SAR1B SARAF SARM1 SAT1 SBDS SC5D SCD SCG2 SCN11A SCRIB SCUBE3 SDE2 SDHAF4 SEC61G SEC62 SELENOI SELENOM SELENON SELPLG SEMA4C SEMA6A SEMA6C SEPHS1 SEPTIN7 SERINC1 SERINC5 SERPINA3 SERPINH1 SESN1 SETD3 SF3B6 SFI1 SFPQ SFRP2 SFRP4 SFXN2 SGCD SGMS2 SGSM2 SH3GLB2 SHB SHISA7 SHROOM3 SIAH2 SIGMAR1 SIL1 SIM1 SIX5 SKA1 SKIDA1 SKP2 SLC16A3 SLC19A1 SLC22A15 SLC22A23 SLC25A44 SLC26A4 SLC29A2 SLC2A3 SLC2A6 SLC30A1 SLC37A1 SLC38A1 SLC38A10 SLC38A7 SLC3A2 SLC4A2 SLC4A7 SLC4A8 SLC6A9 SLC7A8 SLIT2 SLITRK4 SLU7 SLX1B SMARCA2 SMARCC1 SMN1 SMNDC1 SMO SMUG1 SNAI1 SNAPC4 SNCAIP SNIP1 SNU13 SNX18 SNX3 SNX33 SORBS2 SORT1 SPA17 SPAG5 SPC24 SPHK2 SPINT2 SPMIP8 SPOUT1 SPPL2B SPRY2 SPRYD4 SPRYD7 SPSB1 SPSB4 SPTY2D1 SQLE SRFBP1 SRGAP3 SRP54 SRPRA SRRM5 SRSF2 SRSF7 SSBP1 ST6GAL1 ST8SIA1 ST8SIA6 STK24 STK25 STK36 STMN4 STOX1 STRAP STS STT3A STX3 SUB1 SUCLG1 SUCO SV2C SVIL SWT1 SYDE1 SYF2 SYT11 SYTL4 TACC3 TAF12 TAF13 TAF1D TAF6L TAF7 TAFAZZIN TANGO6 TAX1BP1 TAX1BP3 TBC1D10A TBC1D15 TBC1D16 TBC1D2B TBCD TBCK TBL3 TC2N TCEA3 TCEAL1 TCEAL3 TCEAL5 TCEAL7 TCEAL9 TCF7 TCF7L1 TCP1 TEAD2 TECPR1 TECPR2 TEDC1 TEKT2 TELO2 TENM3 TENM4 TERF2IP TEX14 TFAP2E TFDP1 TFDP2 TFE3 TFEB TFPI TFPI2 TFRC TGFB1 TGIF2 TGOLN2 THAP3 THEM4 THOC3 THOC6 THRA THSD4 THTPA THUMPD1 TICAM2 TICRR TIMELESS TIMP2 TIMP3 TINCR TIPRL TK1 TLE2 TLN2 TM7SF2 TMCO1 TMED3 TMED7 TMED7-TICAM2 TMEM117 TMEM130 TMEM167B TMEM183A TMEM192 TMEM256 TMEM263 TMEM269 TMEM59 TMEM81 TMEM87A TMEM87B TMEM94 TMEM98 TMF1 TMSB15C TMT1A TMTC4 TNFAIP2 TNFSF9 TNNI3 TNR TNS3 TNXB TOB1 TONSL TOP3A TOP3B TP53INP1 TPBG TPPP TRABD TRAF6 TRAPPC12 TRAPPC2B TRAPPC5 TRDMT1 TRHDE TRIM23 TRIM45 TRIM52 TRIP13 TRMT112 TRNP1 TRPC6 TRPM3 TRPM4 TSC2 TSC22D2 TSLIG2 TSNAXIP1 TSPAN11 TSPYL2 TTC12 TTC14 TTC28 TTC32 TTF2 TUBA4A TUBB6 TUFT1 TUT1 TXLNA TXNIP TXNL1 TYMS UBC UBE2D3 UBTF UBXN11 UHMK1 UHRF1 ULK1 UNC119 UNC5C UPK3BL2 UQCC4 UQCRB USH1G USHBP1 USP36 USP53 USPL1 UTP20 UTP23 VAMP2 VAPA VASH1 VASP VAV3 VCAN VCPIP1 VMP1 VSTM2B VSTM2L WDR20 WDR45B WDR62 WDR74 WDR76 WDR77 WDR90 WHAMM WSCD2 WWP2 XIAP XNDC1N XPO5 XRCC2 XRCC3 XTBD1 XXYLT1 XYLB XYLT1 YAP1 YIPF2 YOD1 YPEL2 YPEL3 YPEL4 YPEL5 YTHDC1 YWHAH ZBED11 ZBTB10 ZBTB11 ZBTB12 ZBTB37 ZBTB40 ZBTB41 ZBTB43 ZBTB49 ZBTB6 ZBTB8B ZC3H12B ZC3H15 ZCCHC7 ZDBF2 ZDHHC13 ZFAND2A ZFP36 ZFPL1 ZHX1 ZMAT3 ZNF14 ZNF184 ZNF214 ZNF219 ZNF24 ZNF263 ZNF267 ZNF304 ZNF326 ZNF329 ZNF350 ZNF425 ZNF44 ZNF462 ZNF48 ZNF483 ZNF524 ZNF540 ZNF550 ZNF594 ZNF597 ZNF618 ZNF622 ZNF678 ZNF69 ZNF699 ZNF703 ZNF709 ZNF76 ZNF763 ZNF775 ZNF805 ZNF827 ZNF830 ZNF878 ZNF91 ZPR1 ZRANB1 ZRSR2 ZSCAN1 ZSWIM5 ZUP1 ZWINT
Column: 41398_2026_4261_MOESM6_ESM.xlsx-CTRL_W8_vs_W4-Ensembl_ID

Genes (12): GPATCH4 GPX3 HHIPL1 IGF2BP1 LONRF3 MGLL PDGFRA PEA15 SERINC5 SV2C TC2N TNR
Column: 41398_2026_4261_MOESM6_ESM.xlsx-Severe_ASD_W8_vs_W4-Gene_name; 41398_2026_4261_MOESM6_ESM.xlsx-Severe_ASD_W8_vs_W4-Ensembl_ID

Genes (7): GPX3 IGF2BP1 MGLL PDGFRA PEA15 SERINC5 TNR
Column: 41398_2026_4261_MOESM7_ESM.xlsx-Severe_ASD_W8_vs_W4-Genes

Genes (34): ATOSA BMP2 CHRNA5 CLEC18A CNTN3 CXCL14 DCTPP1 FKBP5 GPD1 H2AJ H3-7 H4C12 INPP4B KCNA6 LIPJ LSS MAN1A1 MZT2B NLRP2 NTHL1 P3H2 PCDHGB4 PIP5K1B POTEF RBMS3 REEP6 RNASEL RUMY3 SPATA6L TMEM191B TMEM97 TMT1A ZIM2 ZNF311
Column: 41398_2026_4261_MOESM8_ESM.xlsx-Severe_ASD_vs_CTRL-Gene_name; 41398_2026_4261_MOESM8_ESM.xlsx-Severe_ASD_vs_CTRL-Ensembl_ID

Genes (7): CTSZ H3-7 IGF1 NTHL1 OTP POLR2J2 RGPD1
Column: 41398_2026_4261_MOESM8_ESM.xlsx-Severe_ASD_vs_Mild_ASD-Gene_name; 41398_2026_4261_MOESM8_ESM.xlsx-Severe_ASD_vs_Mild_ASD-Ensembl_ID

Paper: PMC13635183 (part 2 of 2)
